Paper: PMC5122365
Gene lists read by software from the paper's tables and supplementary files (Rummagene). Names were converted to human gene symbols, whatever the organism studied; row order is not kept.

Column: oncotarget-07-37979.nxml--Tumor_marker
Caption: Milan criteria, between the Milan and UCSF criteria and beyond the UCSF criteria (Table S**2**)  Comparisons of RFSs between different expression groups of each moleculeNegative vs. positive groupaLog Rank χ2CKCK19GPC3AFPVEGFEGFRERCC1RRM1TYMSBRCA1p53VIMKi-67IRF-1
Genes (11): IRF1, GPC3, VIM, ERCC1, RRM1, BRCA1, EGFR, TYMS, VEGFA, AFP, KRT19
